Gene lists read by software from the paper's tables and supplementary files (Rummagene). Names were converted to human gene symbols, whatever the organism studied; row order is not kept.

Genes (38): SIDT1, VPS35, RCOR1, RSPO3, TM6SF2, HTR2A, MRAP2, CTDSP1, ZEB1, AFF1, NPHP4, SETX, IRF8, SSBP4, SMAD7, EIF5, AR, TNF, SHANK3, GUCY1A1, MST1, PTPRJ, ABCA3, FITM2, HHIPL1, TNFRSF1A, NPPA, CLEC16A, CST3, TAGAP, SDC3, PLCG2, LRP2, SLC6A14, PLTP, LRP1B, ADAM10, VAPB
Column: oncotarget-08-85136-s003.xls-Sheet1-Unnamed_58
Caption: genes from our previous work [12], which merges GWAS cataolg and OMIM disease genes (**Supplementary Dataset 1**)

Genes (38): ZEB1, SDC3, R3HDML, GUCY1B1, ISYNA1, SALL1, FUS, SMG6, UBA7, CREB5, LIPC, TSSK6, PTBP2, PPP1R3B, NPPA, PTPN22, TNF, APOE, AR, ZNF248, RCBTB1, ANKS1A, APOB, ABCA3, HLA-DRB1, VPS35, ANG, CST4, TNFSF14, SPICE1, SHANK3, PIK3CA, PSEN2, GPR35, JAZF1, MRAP2, ABCG2, PEX5
Column: oncotarget-08-85136-s003.xls-Sheet1-Unnamed_59
Caption: genes from our previous work [12], which merges GWAS cataolg and OMIM disease genes (**Supplementary Dataset 1**)

Genes (44): PLTP, LBH, CFAP44, CSF2RA, TCF3, ZEB1, AR, NFATC4, FUS, MST1, ZFP36L1, PHF11, YJEFN3, ANG, ST3GAL5, SH2B3, MTIF3, TPM1, DOCK7, ACOT7, FKBP5, MRAP2, ABCG2, ELL, RBM5, JAZF1, GCC1, AGRP, PIK3CA, NRXN1, RTN4, ABCA7, SMAD7, MOV10, CST9, EIF4G1, APOE, DENND4A, SLC25A13, RCBTB1, APEH, NDUFA13, NPPA, SRR
Column: oncotarget-08-85136-s003.xls-Sheet1-Unnamed_60
Caption: genes from our previous work [12], which merges GWAS cataolg and OMIM disease genes (**Supplementary Dataset 1**)

Genes (36): TBX5, NDUFA13, EIF4G1, FUS, APOE, ZEB1, PFKFB4, GTF3A, NPPA, NRXN1, HACD3, CASP8, PLEKHA1, RSPO3, UCP2, CDH1, RIPK2, QPCT, PHF11, ITPR3, PARP1, ZMIZ1, ANG, CSF2RA, PLEKHG5, NOS3, PSMD6, SMG6, MMP1, GSC2, ETV6, TRAFD1, AMIGO3, ANKDD1A, ABCG2, ADAM10
Column: oncotarget-08-85136-s003.xls-Sheet1-Unnamed_61
Caption: genes from our previous work [12], which merges GWAS cataolg and OMIM disease genes (**Supplementary Dataset 1**)

Genes (38): MST1R, NRXN1, KCNN4, CSF2RB, EIF4G1, CASP8, BANK1, CNTNAP2, TAS2R16, GP1BA, PLEKHA1, ZFAND3, SBNO1, UCP2, PLD3, BRCA1, PLAU, PTGDR, HTR2A, ZNF608, NPPA, APOC2, SUPT3H, PRDM8, ABCG2, C9orf72, LACC1, UBE2Z, SLC25A1, SOST, FUS, NRG4, CDH1, TRAM1L1, ZEB1, PTPN11, GMPPB, AGRP
Column: oncotarget-08-85136-s003.xls-Sheet1-Unnamed_62
Caption: genes from our previous work [12], which merges GWAS cataolg and OMIM disease genes (**Supplementary Dataset 1**)

Genes (42): CD226, PLAU, AKAP10, TAS2R16, SOX9, ZNF746, HMCN1, PIN1, RPL27A, AFM, CEBPZ, RASGRP1, UCP3, LITAF, CASP8, BSN, C9orf72, FFAR4, PRODH, PLD3, UCP2, LYPD5, SERPINA1, AGBL1, CDH1, CNTNAP2, VAPB, DNASE1, MUC15, DNAJC6, SOCS2, PEPD, PTGDR, UCN2, KIF22, GIP, SCARB1, CSF2RB, KCNA5, CLTCL1, SLC17A3, NCAN
Column: oncotarget-08-85136-s003.xls-Sheet1-Unnamed_63
Caption: genes from our previous work [12], which merges GWAS cataolg and OMIM disease genes (**Supplementary Dataset 1**)

Genes (37): CDH1, PIEZO1, FBN2, DNASE1, PRKD3, MED1, TAOK1, C9orf72, SP7, HMCN1, PHTF1, TUB, GPX1, SPRED1, ZNF283, PTEN, PLD3, PRODH2, SLC15A2, AGBL1, DNAJC6, KCNA5, ADRB2, PBX4, CLEC16A, PTGDR, PLAU, SETD2, FFAR4, ATP5MC1, KCNK16, GC, TENT5A, RASSF6, EXOC3, TMEM26, CYP2A6
Column: oncotarget-08-85136-s003.xls-Sheet1-Unnamed_64
Caption: genes from our previous work [12], which merges GWAS cataolg and OMIM disease genes (**Supplementary Dataset 1**)

Genes (35): FCGR2B, SULT6B1, NPSR1, DISC1, SERPINA1, EMID1, AFP, CNTNAP2, HMCN1, TRPM7, SLC39A8, AGBL1, ADRB3, CXCL5, FFAR4, VAPB, MTF1, CREBBP, GRB14, HLA-DRB5, CYP2A6, NOD2, PIEZO1, KCNJ2, SPTBN1, NUDT3, PLAU, RARB, RTKN2, SNF8, MXI1, IP6K2, SNN, NPR3, FCRL3
Column: oncotarget-08-85136-s003.xls-Sheet1-Unnamed_65
Caption: genes from our previous work [12], which merges GWAS cataolg and OMIM disease genes (**Supplementary Dataset 1**)

Genes (34): RHOBTB1, HAVCR1, HMOX1, ADCY7, CNTNAP2, PF4, MIA3, CARTPT, NPSR1, STARD3NL, BSN, ZFHX3, TACSTD2, ST6GAL1, HMGA1, HMCN1, TRPM7, ANG, BTNL2, APBB2, SNX13, FUBP3, FFAR4, RFTN1, AP2B1, ZC3H7A, ALB, RHBDD3, SYCE2, HIF1A, DNAJC6, SLCO6A1, INPP5B, KCNJ2
Column: oncotarget-08-85136-s003.xls-Sheet1-Unnamed_66
Caption: genes from our previous work [12], which merges GWAS cataolg and OMIM disease genes (**Supplementary Dataset 1**)

Genes (37): ITIH3, EWSR1, MRAS, HMOX1, PPBP, CFHR1, TNFRSF17, NPSR1, TACSTD2, CALR, KCNJ2, SUPT3H, LTBP1, PRF1, FAM171A2, LGALS9, FFAR4, ANKRD17, ARID5B, NFKBIE, UBB, STAB1, IP6K1, TRA2B, ENPP1, APBB2, ANG, ZFHX3, IFNG, VPS26A, ANKRD55, INS, CNTNAP2, CYP2A6, TRPM7, TREX1, SYNJ1
Column: oncotarget-08-85136-s003.xls-Sheet1-Unnamed_67
Caption: genes from our previous work [12], which merges GWAS cataolg and OMIM disease genes (**Supplementary Dataset 1**)

Genes (36): AP3S2, TNFRSF11A, CEP19, P2RY10, DGKG, COBLL1, SORL1, ERCC6, TRPM7, NOS2, NPSR1, SYNJ1, IL26, MRPS6, EREG, FFAR4, ALAS1, TACSTD2, CYP1A2, ANG, CBLB, RPA1, ENPP1, CFHR1, INS, KCNJ2, MACROD2, ITGA2B, LIG3, AKT1, STARD3, COX18, FARSA, CHEK2, USP4, PDS5B
Column: oncotarget-08-85136-s003.xls-Sheet1-Unnamed_68
Caption: genes from our previous work [12], which merges GWAS cataolg and OMIM disease genes (**Supplementary Dataset 1**)

Genes (30): IKZF3, CXCL5, PADI4, ERCC6, TYW1B, MRTFA, TREX1, MLN, AIF1, CEP19, CFHR1, NUDT19, PINK1, KCNJ2, TMEM176A, NPSR1, CELSR2, NME8, LMAN1L, HNF1A, SORL1, ATP2A1, BLM, CABLES1, C9orf72, ENPP1, RFFL, UBIAD1, SERPINA1, GPX4
Column: oncotarget-08-85136-s003.xls-Sheet1-Unnamed_69
Caption: genes from our previous work [12], which merges GWAS cataolg and OMIM disease genes (**Supplementary Dataset 1**)

Genes (31): C9orf72, PLCL2, PSRC1, ENPP1, TPM4, KCNJ2, CPLX3, NPSR1, PINK1, CEP19, UBIAD1, TREX1, TRIB1, SLC4A7, CHST8, ARHGAP45, CHI3L1, BCL2, HLA-DQB1, CXCL1, ORMDL3, CCDC92, RBM38, AQP9, BAP1, CFHR1, FBXW11, ERCC6, WLS, HNF1A, A2M
Column: oncotarget-08-85136-s003.xls-Sheet1-Unnamed_70
Caption: genes from our previous work [12], which merges GWAS cataolg and OMIM disease genes (**Supplementary Dataset 1**)

Genes (29): CHI3L1, A2M, CEP19, C9orf72, EXOC3L2, WNT4, LHX2, ESR1, PLD4, CXCL3, XKR6, BOD1, CFHR3, CAMK1D, HNF1A, ARID3B, MYO1E, METTL1, TRPS1, PDGFD, KCNJ2, CTLA4, ATP5PO, MAP3K1, S100B, DBP, PARK7, PNMT, UBIAD1
Column: oncotarget-08-85136-s003.xls-Sheet1-Unnamed_71
Caption: genes from our previous work [12], which merges GWAS cataolg and OMIM disease genes (**Supplementary Dataset 1**)

Genes (29): SPHK2, ZNF652, VCP, PARK7, CTLA4, PIKFYVE, CCNB2, MORF4L1, TNFSF11, BOD1, ACE, TRPM7, CTF1, SPRY2, IGF2BP3, ARVCF, UBE2L3, TTC39B, ZNF365, CHI3L1, AHNAK2, ENPP1, KIF1B, ZPBP2, DENND1A, CFHR3, DNAH1, ERCC6, CXCL8
Column: oncotarget-08-85136-s003.xls-Sheet1-Unnamed_72
Caption: genes from our previous work [12], which merges GWAS cataolg and OMIM disease genes (**Supplementary Dataset 1**)

Genes (27): PHB1, CFHR3, PPIL4, GLT8D1, CXCL6, RNF111, ERCC6, ENPP1, GSDMB, TRPM7, IZUMO1, THPO, ZMIZ1, HLA-DRA, CTLA4, CHI3L1, POLG, ADAMTS17, MAP3K1, JCAD, ADAMTS18, PIKFYVE, UBASH3B, C2CD4A, YDJC, DSCAML1, LRRK2
Column: oncotarget-08-85136-s003.xls-Sheet1-Unnamed_73
Caption: genes from our previous work [12], which merges GWAS cataolg and OMIM disease genes (**Supplementary Dataset 1**)

Genes (29): GHRL, CTLA4, FUT2, FASLG, PITX1, PLCE1, IGFBP3, TRPM7, LSP1, COMT, ACE, SERINC3, BABAM2, UBE2L3, PSMA6, FBXO7, ZFHX3, CHRD, HDAC5, TOMM40, PRKCH, CHI3L1, LRRK2, C2CD4B, GLYCTK, PF4, SLC12A9, STC2, CHST6
Column: oncotarget-08-85136-s003.xls-Sheet1-Unnamed_74
Caption: genes from our previous work [12], which merges GWAS cataolg and OMIM disease genes (**Supplementary Dataset 1**)

Genes (28): GNL3, BCL11A, TRPM7, COX11, PRKN, PSMA6, VEGFA, CTLA4, CXCL2, UCP1, DRD3, NFE2, HOGA1, PPP1R3B, TNFRSF11B, TLR4, AGER, DNASE1L3, FASLG, TRIM13, HSP90AA1, IFNGR2, ADM, CHST6, PCSK1, PRKCQ, SLC35G5, TMPRSS6
Column: oncotarget-08-85136-s003.xls-Sheet1-Unnamed_75
Caption: genes from our previous work [12], which merges GWAS cataolg and OMIM disease genes (**Supplementary Dataset 1**)

Genes (28): KRT12, NR3C1, NRIP1, TLR4, ZBED3, CNTN2, COL4A2, ITIH1, KCTD17, NPPA, SLC2A4, NCAN, DNASE1L3, FASLG, PPARGC1B, DRD3, ZBTB42, PF4V1, PSMC3, CRHR1, TNFRSF9, PTPN2, PRKN, ASZ1, CCR5, LCAT, IFNAR1, AGPAT1
Column: oncotarget-08-85136-s003.xls-Sheet1-Unnamed_76
Caption: genes from our previous work [12], which merges GWAS cataolg and OMIM disease genes (**Supplementary Dataset 1**)

Genes (27): DRD3, KLF14, ITIH4, CDCA7, PPARGC1B, KRT3, PLS3, TLR5, ATF6B, PRKN, ATG4C, CLCN6, F7, IFNAR2, IL2, MTHFD1L, IL36R, SLC16A10, FASLG, BLMH, CCR5, RBBP5, AKT1, ZMIZ1, CIMAP1B, CX3CR1, EGR1
Column: oncotarget-08-85136-s003.xls-Sheet1-Unnamed_77
Caption: genes from our previous work [12], which merges GWAS cataolg and OMIM disease genes (**Supplementary Dataset 1**)

Genes (25): FASLG, SDR16C5, IL10RB, UTS2, CX3CR1, PDE4D, RAD51B, BTNL2, TYMP, DSTYK, MTHFR, AGTRAP, IL21, PPARGC1B, MTNR1B, F13A1, TP53INP1, ZNF648, PRKN, TLR5, PLS3, CCR5, VEGFA, KALRN, IL33R
Column: oncotarget-08-85136-s003.xls-Sheet1-Unnamed_78
Caption: genes from our previous work [12], which merges GWAS cataolg and OMIM disease genes (**Supplementary Dataset 1**)

Genes (24): CCR5, NCAPH2, SATB2, PYY, HNF4G, KALRN, C2, HFE, NRBF2, RASGRP1, RTN4R, SLC6A3, ABL1, TLR5, AS3MT, F13A1, RB1, DAP, BCKDHB, ZNF664, PARK7, GART, ABO, CX3CR1
Column: oncotarget-08-85136-s003.xls-Sheet1-Unnamed_79
Caption: genes from our previous work [12], which merges GWAS cataolg and OMIM disease genes (**Supplementary Dataset 1**)

Genes (25): C4A, CD36, ARAP1, MUSTN1, LEP, REL, SCO2, HFE, TMEM50B, IL1R2, SLC6A3, CHST9, TLR5, KCNE4, REEP3, PTGER4, CELSR2, SCMH1, PLCD3, BRCA2, RTN4R, CFI, KALRN, ESR1, SUMO4
Column: oncotarget-08-85136-s003.xls-Sheet1-Unnamed_80
Caption: genes from our previous work [12], which merges GWAS cataolg and OMIM disease genes (**Supplementary Dataset 1**)

Genes (22): TMEM120B, NEK4, C4B, SLC18A1, CFI, SLC6A3, ESR1, RTKN2, PSRC1, ZFAND6, ACBD4, ERAP2, ANKS1B, RBX1, SUMO4, TOP2A, KALRN, TMEM176A, HFE, SYN2, MYB, RALY
Column: oncotarget-08-85136-s003.xls-Sheet1-Unnamed_81
Caption: genes from our previous work [12], which merges GWAS cataolg and OMIM disease genes (**Supplementary Dataset 1**)

Genes (24): SORT1, ESR1, LEP, SLC17A1, NISCH, IRF5, MMP3, LPA, TOP2B, IL1RAP, HEXIM1, SETD1B, ERAP1, PRC1, OAS1, PPM1B, LRP5, EIF2S2, APOL2, HFE, SLC11A1, CFI, RUNX1, EP300
Column: oncotarget-08-85136-s003.xls-Sheet1-Unnamed_82
Caption: genes from our previous work [12], which merges GWAS cataolg and OMIM disease genes (**Supplementary Dataset 1**)

Genes (23): NT5DC2, KLHL36, OAS1, LEPR, ASIP, LNPEP, HEXIM2, IL12RB2, DYM, NFKB1, GCLC, TERT, CFI, HFE, MMP3, CXCR2, PSMD9, LRP5, APOL4, HMGCR, CFB, MTNR1B, PDCD1
Column: oncotarget-08-85136-s003.xls-Sheet1-Unnamed_83
Caption: genes from our previous work [12], which merges GWAS cataolg and OMIM disease genes (**Supplementary Dataset 1**)

Genes (23): BCL7A, FOXP3, PDGFRA, MPO, SLC12A3, PBRM1, NR3C2, SFTPD, SIX2, AAMP, ERBB4, TOP1, DAO, RBMS1, GCLC, C2, MMP3, LOXL1, SPDL1, LRP5, IRF1, LEPR, PDCD1
Column: oncotarget-08-85136-s003.xls-Sheet1-Unnamed_84
Caption: genes from our previous work [12], which merges GWAS cataolg and OMIM disease genes (**Supplementary Dataset 1**)

Genes (24): SH2B3, DAO, ITGB6, PPM1H, FOXP3, RAD51, DCBLD1, LRP5, IL13, PHF7, TAB2, MC3R, USP49, SIX3, NR3C2, SDHD, CYP21A2, GCLM, CR2, PAXIP1, NLRC5, CD36, SERBP1, CARMIL1
Column: oncotarget-08-85136-s003.xls-Sheet1-Unnamed_85
Caption: genes from our previous work [12], which merges GWAS cataolg and OMIM disease genes (**Supplementary Dataset 1**)

Genes (24): GCLM, DXO, KLF4, NR3C2, SRR, CR2, HERPUD1, LRP5, FOXP3, MED20, PAXIP1, CD36, MC3R, CFB, ABCB11, PTPN11, SDHD, PPM1M, SQOR, UBE2I, SLC35D1, DAOA, DAP, CSF2
Column: oncotarget-08-85136-s003.xls-Sheet1-Unnamed_86
Caption: genes from our previous work [12], which merges GWAS cataolg and OMIM disease genes (**Supplementary Dataset 1**)

Genes (25): CFB, FOXP3, SLC6A14, CDH12, TNF, GCK, RFT1, TSPAN16, PTPRD, STAT4, BAD, SAG, SARS2, ITGB3, TET2, LRP5, CR2, IL7R, SDHD, BYSL, RAD23B, EGFL8, PAXIP1, CD36, SLC22A4
Column: oncotarget-08-85136-s003.xls-Sheet1-Unnamed_87
Caption: genes from our previous work [12], which merges GWAS cataolg and OMIM disease genes (**Supplementary Dataset 1**)

Genes (24): SEMA3G, BMPR2, DGKD, CR2, TSPAN8, CDC42EP3, ACAD10, FOXP3, ACTL7A, IL4, DTNBP1, RPS11, LRP5, SDHB, PDPK1, OVCH2, CFB, FKBPL, PSEN1, ITGB3, PTGER4, SYNGR1, SPC24, MEF2A
Column: oncotarget-08-85136-s003.xls-Sheet1-Unnamed_88
Caption: genes from our previous work [12], which merges GWAS cataolg and OMIM disease genes (**Supplementary Dataset 1**)

Genes (22): PRELID3B, IL12B, CEBPA, ITPR3, IL3, CFB, RAB3D, ABHD8, MEF2A, GPSM3, SFMBT1, STAT4, USP40, RSPO3, LGR5, DTNBP1, UGT2B17, FAIM2, SLC6A14, TAGAP, LYPLAL1, BMPR2
Column: oncotarget-08-85136-s003.xls-Sheet1-Unnamed_89
Caption: genes from our previous work [12], which merges GWAS cataolg and OMIM disease genes (**Supplementary Dataset 1**)

Genes (19): CFB, TEC, SLC14A2, BCDIN3D, IL5, MRAP2, HIC2, ANKLE1, KANK2, BMPR2, LRP6, CEBPB, SDHB, ITGAM, DIS3L2, SPCS1, THADA, TMEM17, TUBB1
Column: oncotarget-08-85136-s003.xls-Sheet1-Unnamed_90
Caption: genes from our previous work [12], which merges GWAS cataolg and OMIM disease genes (**Supplementary Dataset 1**)

Genes (22): CFH, DOCK6, MRAP2, EHBP1, ADAMTS9, PKHD1, LRP6, JAK2, PDLIM4, SDHB, TNFRSF14, HLA-DQA1, SMAD9, ZNF638, STAB1, PTPN22, ITGAM, ZDHHC19, APOE, LGR4, KIF1B, MXI1
Column: oncotarget-08-85136-s003.xls-Sheet1-Unnamed_91
Caption: genes from our previous work [12], which merges GWAS cataolg and OMIM disease genes (**Supplementary Dataset 1**)

Genes (23): TGFB1, ITGAM, ANKMY1, GDAP1, CPAMD8, NOTCH2, LGR4, CX3CR1, SDHB, NIPSNAP3A, SLC22A5, TLR9, APOE, DOK2, SMAD9, TNFSF8, CDKN2A, HLA-DQB1, MAML2, MMEL1, LGALS2, CFH, PNPLA3
Column: oncotarget-08-85136-s003.xls-Sheet1-Unnamed_92
Caption: genes from our previous work [12], which merges GWAS cataolg and OMIM disease genes (**Supplementary Dataset 1**)

Genes (21): TNFSF15, IL2RA, ACSL6, HLA-DRA, CDKN2B, ERCC6, XPO7, CX3CR1, AK3, SDHC, TNFRSF9, STIMATE, PSEN2, CS, KALRN, PRKCH, LRP8, UCP2, CFH, NIPSNAP3B, ADAM30
Column: oncotarget-08-85136-s003.xls-Sheet1-Unnamed_93
Caption: genes from our previous work [12], which merges GWAS cataolg and OMIM disease genes (**Supplementary Dataset 1**)

Genes (22): KIAA0232, MYL2, PTGER4, HLA-DRB1, TPD52, CARD9, STAT2, ALMS1, UCP2, IL2RA, LEPR, CX3CR1, CFH, MSMB, PSEN2, TNNC1, LRP8, SPRY4, SDHC, STK11, SMAD9, MYEOV
Column: oncotarget-08-85136-s003.xls-Sheet1-Unnamed_94
Caption: genes from our previous work [12], which merges GWAS cataolg and OMIM disease genes (**Supplementary Dataset 1**)

Genes (19): CYP19A1, INPP5E, CAV1, NCOA4, HLA-DRB5, RNF145, FFAR4, KIT, LRP8, C5, PSEN2, EP300, NDFIP1, CCND1, NAT8, PACS1, SLCO6A1, TWF2, CFH
Column: oncotarget-08-85136-s003.xls-Sheet1-Unnamed_95
Caption: genes from our previous work [12], which merges GWAS cataolg and OMIM disease genes (**Supplementary Dataset 1**)

Genes (17): HLA-F, HTRA1, LTA, FFAR4, TIMM23, TNIP1, APTX, ENTR1, CAV1, WDR82, TXNDC11, LTO1, KIT, NECTIN2, DOCK8, PSEN2, TPRKB
Column: oncotarget-08-85136-s003.xls-Sheet1-Unnamed_96
Caption: genes from our previous work [12], which merges GWAS cataolg and OMIM disease genes (**Supplementary Dataset 1**)

Genes (20): MOG, SEC16A, FFAR4, HTRA1, IRGM, DUSP11, CCDC77, ADAM10, FGF19, PDGFRA, PML, LTA, CAV1, TYK2, FAR2, TOMM40, ALOX5, SLC1A1, TMEM100, ZEB2
Column: oncotarget-08-85136-s003.xls-Sheet1-Unnamed_97
Caption: genes from our previous work [12], which merges GWAS cataolg and OMIM disease genes (**Supplementary Dataset 1**)

Genes (16): CBX5, GSK3B, SNAPC4, FGF4, HLA-G, FGFR3, OTUD1, FFAR4, ZPR1, HTRA1, ACADS, SLC1A1, PCTP, UBE2L3, FTCDNL1, ZFAND4
Column: oncotarget-08-85136-s003.xls-Sheet1-Unnamed_98
Caption: genes from our previous work [12], which merges GWAS cataolg and OMIM disease genes (**Supplementary Dataset 1**)

Genes (17): HTT, FGF3, ARSL, CCNY, YDJC, IL12B, CAV1, GABBR1, HTRA1, FFAR4, GRTP1, KIAA1217, ACADM, WASHC2C, FGFR3, SLC1A1, APOA5
Column: oncotarget-08-85136-s003.xls-Sheet1-Unnamed_99
Caption: genes from our previous work [12], which merges GWAS cataolg and OMIM disease genes (**Supplementary Dataset 1**)

Genes (17): SLC1A1, DOK3, SLC8A1, STK11, AGAP4, CEP19, BRF1, KCNK3, ADAM10, OLR1, APOA4, LSP1, ETFDH, WDFY4, HFE, PRKCA, SERPINH1
Column: oncotarget-08-85136-s003.xls-Sheet1-Unnamed_100
Caption: genes from our previous work [12], which merges GWAS cataolg and OMIM disease genes (**Supplementary Dataset 1**)

Genes (21): RTBDN, KCNK3, STK11, ZNF438, NRG1, CEP19, APOC3, ARMS2, TRAF3IP2, UBD, NOTCH4, MAP3K3, CD226, OLR1, SSTR3, SPATS2L, PLEK, SLC2A4RG, SCNN1A, ECHDC1, PLD3
Column: oncotarget-08-85136-s003.xls-Sheet1-Unnamed_101
Caption: genes from our previous work [12], which merges GWAS cataolg and OMIM disease genes (**Supplementary Dataset 1**)

Genes (19): STMN3, FYN, APOB, STK11, HELLS, TNFSF4, SIRPA, HLA-A, KCNK3, PRKCA, C3, PLD3, ANKRD30A, CEP19, CLNK, TYW5, RNF146, PBX2, FARS2
Column: oncotarget-08-85136-s003.xls-Sheet1-Unnamed_102
Caption: genes from our previous work [12], which merges GWAS cataolg and OMIM disease genes (**Supplementary Dataset 1**)

Genes (19): ZBTB46, REV3L, PPT2, CDC73, NRG1, APOC3, APOC1, NINJ1, TOX3, TNFSF4, CCDC88A, PLD3, CTSZ, NASP, HBA2, C3, TCF4, UBASH3A, KCNMB1
Column: oncotarget-08-85136-s003.xls-Sheet1-Unnamed_103
Caption: genes from our previous work [12], which merges GWAS cataolg and OMIM disease genes (**Supplementary Dataset 1**)

Genes (16): DMBX1, C3, PPM1D, NOS3, RUNX1, HLA-DQA1, TNFAIP3, TCF4, CDC73, ANTXR1, TNFSF4, EEF2, APOC2, TERF1, ZGPAT, HBA1
Column: oncotarget-08-85136-s003.xls-Sheet1-Unnamed_104
Caption: genes from our previous work [12], which merges GWAS cataolg and OMIM disease genes (**Supplementary Dataset 1**)

Genes (16): LUC7L, ERCC3, EPHX1, FOXF1, PPARD, CDKN2A, ERCC6, RTEL1, SHANK3, RUNX1, GIGYF2, PPM1D, NR1H3, PHACTR2, CYP4A11, RPL7
Column: oncotarget-08-85136-s003.xls-Sheet1-Unnamed_105
Caption: genes from our previous work [12], which merges GWAS cataolg and OMIM disease genes (**Supplementary Dataset 1**)

Genes (16): RDH10, SHANK3, CPS1, TNFRSF6B, CCR6, KCNJ13, TERF1, PRRT1, RGS11, B3GNT2, PRMT6, TP53, LILRB2, RUNX1, CPT2, ERCC6
Column: oncotarget-08-85136-s003.xls-Sheet1-Unnamed_106
Caption: genes from our previous work [12], which merges GWAS cataolg and OMIM disease genes (**Supplementary Dataset 1**)

Genes (18): ERCC6, ICOSLG, MYO9A, KCNB2, IGDCC4, NELFE, PRKDC, TP53, NGEF, ANXA3, SHANK3, SDCCAG8, RPS6KA2, CDKN2A, ALX3, MMAB, CD36, CPS1
Column: oncotarget-08-85136-s003.xls-Sheet1-Unnamed_107
Caption: genes from our previous work [12], which merges GWAS cataolg and OMIM disease genes (**Supplementary Dataset 1**)

Genes (14): HAO2, TCERG1L, ZNRD2, CCDC92, RNASET2, CD36, RNF5, DPP8, CDKN2A, TNKS, CAT, CSF2, AKT3, TP53
Column: oncotarget-08-85136-s003.xls-Sheet1-Unnamed_108
Caption: genes from our previous work [12], which merges GWAS cataolg and OMIM disease genes (**Supplementary Dataset 1**)

Genes (15): CEP170, MSRA, ZNF365, CDKN2A, TP53, PLA2G7, HLA-C, MACF1, SHANK3, ERCC5, ERCC6, ZPBP, DOCK3, THEM4, CD83
Column: oncotarget-08-85136-s003.xls-Sheet1-Unnamed_109
Caption: genes from our previous work [12], which merges GWAS cataolg and OMIM disease genes (**Supplementary Dataset 1**)

Genes (14): ERCC6, KCNH6, BRIP1, AR, SMARCB1, SMURF1, SHANK3, SKIC2, SLC24A1, CCK, PDE2A, IKZF1, GSDMC, NR1I3
Column: oncotarget-08-85136-s003.xls-Sheet1-Unnamed_110
Caption: genes from our previous work [12], which merges GWAS cataolg and OMIM disease genes (**Supplementary Dataset 1**)

Genes (16): COL6A5, BACH1, ADO, SMARCB1, KPNA7, PLA2G7, RPS3A, TULP4, ABCB9, ARAP1, FMO3, KLHDC7B, GTF2H2, SMURF1, NRXN1, WHR1
Column: oncotarget-08-85136-s003.xls-Sheet1-Unnamed_111
Caption: genes from our previous work [12], which merges GWAS cataolg and OMIM disease genes (**Supplementary Dataset 1**)

Genes (15): APOM, XRCC5, GNA12, LPA, BRIP1, KCNH5, SMARCB1, SLC43A3, PLAU, IL17REL, SLC5A6, ATP6V1G3, ARL6IP4, EPO, NRXN1
Column: oncotarget-08-85136-s003.xls-Sheet1-Unnamed_112
Caption: genes from our previous work [12], which merges GWAS cataolg and OMIM disease genes (**Supplementary Dataset 1**)

Genes (16): SF3B4, TNXB, PLAU, AKT1, CDK2AP1, ADM, PCNA, APOL5, HLA-DRA, TRIB1, NRXN1, SRD5A2, PTPRC, FCGR2C, SMARCB1, PRG2
Column: oncotarget-08-85136-s003.xls-Sheet1-Unnamed_113
Caption: genes from our previous work [12], which merges GWAS cataolg and OMIM disease genes (**Supplementary Dataset 1**)

Genes (14): FEN1, REL, NPPC, LRRC7, SMARCB1, PRG3, ACMSD, NUP93, PRODH, GCDH, PLAU, MICA, JAK2, ARMC2
Column: oncotarget-08-85136-s003.xls-Sheet1-Unnamed_114
Caption: genes from our previous work [12], which merges GWAS cataolg and OMIM disease genes (**Supplementary Dataset 1**)

Genes (16): NFIL3, MADD, FAS, KRAS, TRAFD1, MPHOSPH9, SMARCB1, TSEN15, SESN1, PLAU, GALNT13, HLA-G, PUS10, RAB3GAP1, PRODH2, CYLD
Column: oncotarget-08-85136-s003.xls-Sheet1-Unnamed_115
Caption: genes from our previous work [12], which merges GWAS cataolg and OMIM disease genes (**Supplementary Dataset 1**)

Genes (13): TNFSF8, SNX20, FOLH1, AIRE, UGT1A1, KRAS, OGFOD2, SMARCB1, BMP2, TSHZ2, CEP57L1, TERF2, CEP72
Column: oncotarget-08-85136-s003.xls-Sheet1-Unnamed_116
Caption: genes from our previous work [12], which merges GWAS cataolg and OMIM disease genes (**Supplementary Dataset 1**)

Genes (13): PAX7, BAP1, NKD1, CTCF, KRAS, SENP6, FOXO3, TPPP, TNFSF15, PFKL, AGXT, XRCC6, PITPNM2
Column: oncotarget-08-85136-s003.xls-Sheet1-Unnamed_117
Caption: genes from our previous work [12], which merges GWAS cataolg and OMIM disease genes (**Supplementary Dataset 1**)

Genes (9): TNC, POLD1, PRKD1, AFG1L, PRMT8, RILPL2, NKX2-3, CCL7, GADL1
Column: oncotarget-08-85136-s003.xls-Sheet1-Unnamed_118
Caption: genes from our previous work [12], which merges GWAS cataolg and OMIM disease genes (**Supplementary Dataset 1**)

Genes (10): SBNO1, CCL2, SLC6A20, ELOVL4, SAMD9, BAX, ZNF341, KRAS, ABCB11, CARD9
Column: oncotarget-08-85136-s003.xls-Sheet1-Unnamed_119
Caption: genes from our previous work [12], which merges GWAS cataolg and OMIM disease genes (**Supplementary Dataset 1**)

Genes (10): CCL11, TKT, SAMD9, PIK3CA, SERPINA3, RB1, KMT5A, PMPCA, ABCG5, FER
Column: oncotarget-08-85136-s003.xls-Sheet1-Unnamed_120
Caption: genes from our previous work [12], which merges GWAS cataolg and OMIM disease genes (**Supplementary Dataset 1**)

Genes (13): HDAC11, KL, CCL8, EMD, IL6ST, PIK3CA, ENTR1, SUCLG2, MMP16, ABCG8, LAMB1, RGS17, ZNF608
Column: oncotarget-08-85136-s003.xls-Sheet1-Unnamed_121
Caption: genes from our previous work [12], which merges GWAS cataolg and OMIM disease genes (**Supplementary Dataset 1**)

Genes (11): CDH1, FBXO5, CCL13, INPP5E, SLIT3, ABO, RBPJ, PEX5L, ZSWIM6, GRB2, PMAIP1
Column: oncotarget-08-85136-s003.xls-Sheet1-Unnamed_122
Caption: genes from our previous work [12], which merges GWAS cataolg and OMIM disease genes (**Supplementary Dataset 1**)

Genes (11): IL2RA, CCL1, IL22, GALNT10, MCCC1, ANGPTL3, OLIG3, FGF23, FOXO3, MTRF1L, SBNO1
Column: oncotarget-08-85136-s003.xls-Sheet1-Unnamed_123
Caption: genes from our previous work [12], which merges GWAS cataolg and OMIM disease genes (**Supplementary Dataset 1**)

Genes (9): ASAP3, PUS10, KLHL32, SDCCAG8, PIK3CA, IL15RA, FOXO1, KNG1, SP8
Column: oncotarget-08-85136-s003.xls-Sheet1-Unnamed_124
Caption: genes from our previous work [12], which merges GWAS cataolg and OMIM disease genes (**Supplementary Dataset 1**)

Genes (9): ABCB5, HHAT, PIK3CA, BRAP, HSF1, PEX13, SLC51A, MAP3K8, FGF23
Column: oncotarget-08-85136-s003.xls-Sheet1-Unnamed_125
Caption: genes from our previous work [12], which merges GWAS cataolg and OMIM disease genes (**Supplementary Dataset 1**)

Genes (10): HLA-C, CIAO3, RB1CC1, SLC2A9, CREM, CILP2, NFE2L3, REL, FGF23, XPA
Column: oncotarget-08-85136-s003.xls-Sheet1-Unnamed_126
Caption: genes from our previous work [12], which merges GWAS cataolg and OMIM disease genes (**Supplementary Dataset 1**)

Genes (11): EBF2, GALNT3, ROPN1L, MSRA, TRIM26, CISD1, SANBR, CMTM6, GBA3, NCKAP5, RB1CC1
Column: oncotarget-08-85136-s003.xls-Sheet1-Unnamed_127
Caption: genes from our previous work [12], which merges GWAS cataolg and OMIM disease genes (**Supplementary Dataset 1**)

Genes (7): ACTR1A, CSNK1G3, GRIK1, RECQL4, ID4, TDO2, IPMK
Column: oncotarget-08-85136-s003.xls-Sheet1-Unnamed_128
Caption: genes from our previous work [12], which merges GWAS cataolg and OMIM disease genes (**Supplementary Dataset 1**)

Genes (10): GALNT3, CYP7A1, PAPOLG, SOD2, TSPAN14, MPC2, ANKH, SLC67A1, ARL3, OR2J3
Column: oncotarget-08-85136-s003.xls-Sheet1-Unnamed_129
Caption: genes from our previous work [12], which merges GWAS cataolg and OMIM disease genes (**Supplementary Dataset 1**)

Paper: PMC5689599 (part 3 of 4)
